Paper: PMC11395074
Source: Rummagene, which extracts columns of genes from supplementary tables. Genes are given as human symbols even where the study used another organism, and not in the table's order.

Column: ijms-25-09393.nxml-Table_1-Target_Genes
Genes (40): HSPB1, MGMT, GPX4, FOXP4, ERBB4, KLF6, CAPRIN1, GPR39, NEK6, ANXA11, PHLDA1, E2F7, HMGA2, FOXO1, FOXM1, RPS15A, JAK1, PGK1, E2F2, SP1, ULK1, TGFBR2, EZH2, AKT2, NHSL3, C1QTNF3, CASP8, ATG7, CSMD1, PDCD4, NUSAP1, TLR3, MET, MTDH, MELK, RGS20, XIAP, IGF2BP1, RTN4, RAB10

Column: ijms-25-09393.nxml-Table_2-Target_Genes
Genes (13): PTEN, THY1, NRP1, CBX4, HMGA2, MAP3K8, SOX9, ACVR1, DPAGT1, E2F7, IGF2, CPEB1, FOXO1

Column: ijms-25-09393.nxml-Table_3-Target_Genes
Genes (47): ACSL4, SATB2, IGF1R, ADAM12, SMAD2, SMAD3, AKAP12, ZFPM2, MMP9, PTK2, CFAP251, HMOX1, TXNIP, GPM6A, SOX4, FOXN2, AR, CD82, LEF1, KPNA2, HGF, GNMT, CTNND1, CD274, PDLIM5, SKA1, MMP7, ROCK1, UCK2, B4GALT3, GDF10, ARID2, PTEN, BRF2, LHX6, VEGFA, IL6, SMIM7, FOXC1, NCOR2, NRG1, AGR2, SMAD7, SERPINE1, NEK6, MTA1, RYBP

Column: ijms-25-09393.nxml-Table_4-Target_Gene
Genes (18): PBX3, AR, ZEB1, TIMP3, KDM1A, MICB, CSF1, B4GALT3, METTL14, CD274, KLF3, TXNIP, RFX1, PTEN, CX3CL1, TGFBR1, IL34, THY1

Column: ijms-25-09393.nxml-Table_5-Target_Genes
Genes (7): HOXA5, HOXD3, FOXA1, VEGFA, SGK3, E2F7, HGF

Column: ijms-25-09393.nxml-Table_6-Target_Genes
Genes (15): ABCB1, ULK1, MAP3K9, HDGF, MSI1, PTEN, BMI1, MEF2C, YAP1, PKM, TP53INP1, EIF5A2, DPAGT1, TLR4, PIN1

Column: ijms-25-09393.nxml-Table_7-Target_Genes
Genes (25): HSPB1, CAV1, BCL2L2, PAX2, CYP3A4, CD151, SIRT1, CCS, TOP2A, USP24, MET, TP53INP1, PINK1, PAK5, ACSL4, ATG3, NR1I2, IGF1R, FBXW7, MUC15, RAB1B, SPRED1, MBD2, FBXO31, ADAM17
